Source: Rummagene, which extracts columns of genes from supplementary tables. Genes are given as human symbols even where the study used another organism, and not in the table's order.

Genes (10): OTX2, TRHR, LHX4, SOX3, POU1F1, PROP1, IGSF1, HESX1, LHX3, TSHB
Column: JOE150341.nxml--Unnamed_0
Caption: to TRH administration, despite a preserved rise in serum Prolactin (Bonomi et al. 2001) (**Table 1**)  Endocrine, Neuroradiological and extrapituitary manifestations of mutations in genes implicated in CCH in humans, and in the corresponding knockout mouse modelTSHBTRHRIsolated TSH Deficiency or combined pituitary hormone deficiencyIGSF1Combined pituitary hormone deficiencyPOU1F1PROP1Specific SyndromeHESX1LHX3LHX4SOX3OTX2

Paper: PMC4629398
